Paper: PMC4414928
Gene lists read by software from the paper's tables and supplementary files (Rummagene). Names were converted to human gene symbols, whatever the organism studied; row order is not kept.

Column: mmc1.docx-0-Gene_name
Genes (104): AAMP, AMMECR1, ANAPC1, ANP32B, C1QBP, CACYBP, CFL1, CHID1, CPNE3, CPSF7, CTBP1, CTTNBP2, CYC1, DHX30, DHX9, EIF3A, EIF3C, EIF4A1, EIF4A3, EIF4G1, EMC1, EZR, FADS2, FARS2, G3BP1, HNRNPA1, HNRNPA3, HNRNPD, HNRNPM, HNRNPU, INPP1, INPP4A, IQGAP1, KRT1, KRT10, LARP1, LETM1, LRPAP1, LRRC59, MALT1, MAPRE2, MRPL14, MYO1C, NAP1L1, NAP1L4, NIPSNAP3A, NUDT19, OSBPL9, PABPC1, PABPC3, PABPC4, PARP1, POLDIP3, PRPF38A, PSPH, PUM2, RACK1, RBM12B, RPL10, RPL22, RPL22L1, RPL38, RPS11, RPS13, RPS14, RPS15A, RPS16, RPS17, RPS18, RPS19, RPS2, RPS20, RPS3, RPS3A, RPS4X, RPS5, RPS7, RPS8, RPS9, RPSA, RTCA, RTRAF, SBDS, SEC31A, SET, SLC12A2, SLC25A11, SMAD5, STT3B, SUCLG1, TAOK1, THUMPD3, TLE4, TPR, TRIM26, UPF1, UQCR10, USP24, USP9X, USP9Y, VDAC2, VPS41, YBX1, ZNF703
